Gene lists read by software from the paper's tables and supplementary files (Rummagene). Names were converted to human gene symbols, whatever the organism studied; row order is not kept.

Genes (20): HHIPL1 MIA3 JCAD PCSK9 ZC3HC1 PDGFD CXCL12 PLPP3 LIPA ADAMTS7 WDR12 UBE2Z PHACTR1 MRAS ANKS1A SH2B3 LDLR TCF21 ABO SMG6
Column: v1.xml-Table_1-Known_locia

Genes (10): FLT1 GUCY1A1 IL6R KCNK5 EDNRA HDAC9 LPL PLG APOB TRIB1
Column: v1.xml-Table_2-Unnamed_2

Paper: PMC3679547
